Paper: PMC13753672 (part 16 of 61)
Source: Rummagene, which extracts columns of genes from supplementary tables. Genes are given as human symbols even where the study used another organism, and not in the table's order.

Column: PTR-40-6154-s001.xlsx-Sheet1-Unnamed_43
Genes (2454): SUB1, DMXL1, HNRNPM, SMC1A, LRRC55, APC, TINCR, CIART, FBXO5, RAB39B, RALGPS1, COL27A1, DZIP1, AMN1, GNAL, OSR2, TLR1, LUC7L3, DUSP11, NCKAP5, ACSL3, HNRNPU, MSRB3, RNASE4, CCNYL1, RPGRIP1L, NEIL3, HAS1, TRAPPC6B, TLK1, CCNL2, PLSCR4, GRK4, HERC6, FAM162A, CLMP, CCL20, KIF11, CORO2B, IFT57, TARS1, THY1, FBXO30, ANKHD1, WT1, CASP14, ITPRID2, PRC1, SASS6, ADRA2A, ATP6V1G2, SAG, SREK1, IKZF5, PKN2, AMOT, MFHAS1, FAM199X, ABCA4, ANAPC10, DCLRE1C, THOC1, CCDC152, TIMP3, DKC1, ERCC6L2, RTN4RL2, BMPR2, BDNF, MAN1A2, MCTS1, CSGALNACT2, MX1, ADAM19, DEPTOR, ANKRD35, DSE, MAPK8, STBD1, FNBP4, MRPL50, GLT8D2, NMUR2, CPEB1, ADAMTS5, MRPL1, UVSSA, R3HDM1, CCDC112, PLAG1, CCNB2, CRELD1, ZMYM5, IL13RA1, ZRANB2, CRIM1, AOC2, CKLF, LIMCH1, HOXD4, MYADM, ZBTB37, TAGLN, ACTA1, SLC8A1, ZBTB38, PITPNM3, CPNE3, E2F5, SNX32, RUFY2, DDIAS, PLEKHS1, SPARCL1, RPS6KA3, STK17B, OGN, DNAJC21, AFF4, SLC16A6, UGP2, SMOC2, MTX3, LSS, SRP19, OAZ3, PNISR, GLIPR1, BIRC2, ZC3H14, MAN2A1, DIXDC1, CPXM1, AKAP5, JADE1, SUCLA2, TBXA2R, DRC8, PER3, CEP290, MAP3K15, PRKCG, MSI2, IKBIP, MYCBP2, TSTD1, EPS15, CCSER2, DLK1, UTRN, DLD, SNAP23, BCO2, OSR1, ZFP36L1, TLK2, FAM161B, STYX, MYO9A, ORC3, NEK10, ACTR2, ZSCAN26, EMSY, IFITM1, PDZD8, ZCCHC9, ATP11B, MROH6, NBN, TXNDC16, SHCBP1, ABRACL, DRAM2, MERTK, RUNX1T1, ZFAND6, EPHA4, BLM, NUP210L, RAB27B, NOD1, DGKA, ADHFE1, GPATCH8, ESCO2, SCLT1, RNASEH2B, KLHL23, SERINC4, OMD, SPC25, BBIP1, HLTF, PDE1C, FERMT2, FAM13B, EGFL8, CEP192, TNFRSF18, FANCL, TRMU, PLA2G4C, ADAM10, GPRIN3, CEP57, AP4E1, ARMC2, SYNE1, ZC3H8, SYNE4, ADAMTS1, GIGYF2, PRELID2, ABHD18, PLEKHA1, LVRN, PAPPA, TM6SF2, SPAG6, TPM1, ZBED6, BRIP1, CLDN2, DPY19L4, DYRK2, NKAP, RBMX2, FBXL2, ARHGAP12, ATM, PIWIL2, SMIM40, KAT6B, TMEM123, N4BP2, ESCO1, AGER, IREB2, TBC1D31, CIP2A, HOXC13, YPEL4, RICTOR, KCNN3, TBCE, BTBD8, DNAJA1, TMOD2, PIEZO2, AHCTF1, ING3, SLU7, ARMCX4, SMC4, PCDHB16, ACVR2A, PRDM5, RBBP6, ARL15, IFI44, MTRF1, SFXN2, RSAD2, EFNA5, CCDC174, NPNT, ACADM, RBM41, OSMR, TGFB2, NIBAN3, CDC42EP3, NDC80, TRDMT1, HSPA4L, CUL5, IFIT1, PALS1, SEPTIN10, WNK3, SUZ12, FAM135A, TRA2A, GREM1, SLTM, ARHGEF6, NAE1, FMOD, KLHL28, ZFX, ELAVL2, BRWD1, SLC16A4, PIM2, FST, GNL3, MOSPD2, VEGFA, PHF14, RSU1, ZWILCH, GLI1, PYROXD2, LPCAT2, CAPS2, ZC3H7A, LIPG, NEK7, YME1L1, MBIP, AFAP1L2, ABCB11, HNRNPR, PRSS27, TANK, TIAL1, CD46, RADX, TRIP11, ZNF260, SPATA1, LMOD1, HYKK, PDZD7, RBM6, USP45, RESF1, SH3RF2, XKR6, MTSS2, MORC4, H1-3, LRCH1, CCNE2, RMND1, HECTD2, ATAD5, GFRA1, CASP12, THBS1, HNRNPA2B1, CEP135, TRIM6, KIF6, ADAMTS16, CPLANE2, SMCHD1, ARMCX1, CLDN19, ADAMTS10, MAP4K5, TSPAN12, CARMIL2, SLC25A40, NEGR1, IDH3A, NR4A2, APLN, VLDLR, EGR1, RUBCNL, ARL14EP, KLF9, AP3M1, NRG1, RNF144B, OSGIN2, SUCO, GPR135, MITD1, DENND4C, CPAP, SLC7A1, AP1S3, RPE, FAM124A, KIF16B, ARL4A, ANK2, ZNF431, CDH17, L3MBTL3, KLF4, CNOT6, MBD5, ZHX1, TTLL3, SH3BGRL, SNX14, AXDND1, ANLN, EIF5B, RBMX, EML6, SNAI2, ALMS1, PLCB1, SACM1L, MAST1, IMPG2, DENND1B, DNAJC28, S100A7A, CTH, ERICH3, SYNC, TCP11X2, CDC5L, KLHL33, ASXL2, GAS2L3, ZFP62, CCDC15, MID2, RNF170, ISG15, ADGRD1, NOC3L, ATAD2B, RAP1A, COL1A2, ALKBH1, TBX15, SMC2, MAF, SYNE2, RLF, RASA1, ABI2, SLC43A1, MBNL1, NUFIP2, TRIM24, CEACAM1, ALDH1L2, STRN3, MR1, CDC40, SYNPO2, DRP2, LSM12, SNX16, TAF4B, MT-ND5, FGFR2, MOB3C, NPAT, HMGN3, YOD1, PGBD1, ERLEC1, FUBP1, FLRT2, PIF1, IGIP, BBS5, BCL11B, PILRA, TMOD1, PSD3, ARHGEF15, PUM3, ACAP2, HSPA12A, STX16, SCOC, MBTD1, LRRC75B, DYNLT3, CYP27B1, ZMAT1, YY2, TRAPPC2, FAM3C, RND3, TAX1BP1, TOPBP1, PLK4, CEP295, KBTBD8, ITIH2, LRIF1, KNL1, GMFB, JAM2, SOX11, DIRAS2, CAMK2G, PRKCA, ADGRG6, IFT80, RNF20, BNIP3, SETDB2, EXOC6, SKA2, RTL5, DYNC2H1, IRS1, GABPA, TCEAL9, ARHGEF39, SVEP1, PRP4K, BMAL2, NPFF, AFTPH, KRT19, ROCK1, CCDC47, TAB3, AMOTL2, PIAS1, KHNYN, SMC5, RABEP1, ANO1, STARD6, NFIA, SAXO4, HACE1, FNDC1, HDX, EIF3E, VCAN, BBX, VAMP2, TTF1, ARMCX3, HIF1A, EHBP1, CENPC, ARSJ, PLCB4, GGT7, SLC1A3, HAUS2, CASP8AP2, DIS3, RSF1, N4BP2L2, GPHN, CFDP1, INPP1, SOX4, PHF20L1, LMTK3, MYBL1, PAPSS2, PCMTD2, KIF5B, PWWP3B, NREP, ARHGAP5, HTRA4, SEPTIN11, SYNM, PRPF39, AKAP7, SLC3A1, PHYHIPL, EXOC5, GARIN1B, IL18, LACTB2, TCERG1, NCOR1, PLSCR2, SLC12A2, SAMHD1, MET, LPAR4, DNAJC3, ALPK1, ITCH, NAPB, ITGA6, ATF4, PPP4R3A, UGCG, SLC27A3, GPR162, IGSF9, UBE3A, TRIM56, AFAP1L1, TMEM106B, PIGG, LPGAT1, MIER1, WDR47, FAM204A, EFNB3, NCAPG, ZRANB1, FAM114A1, SPTBN2, TMEM170B, SDAD1, BNIP3L, FHIP1A, CALML4, RPS24, CCDC17, TMEM86B, SLC39A8, ERICH1, CNTLN, CPLX2, RGS8, KLHDC8B, ACADSB, LCORL, SBF2, SPA17, ANGPT1, DLX2, ZBTB16, KCNRG, VPS37A, SUV39H2, TSPYL4, PSIP1, HMGN5, CACNB2, TBC1D19, ZCCHC7, GPR63, LIN9, TTYH1, HAUS3, BDP1, TCF4, H2BC8, MIPOL1, ZC2HC1A, TAF1, MRPL42, UBR3, F3, RBBP9, CSDE1, PLEKHA4, FLRT3, MKI67, CABYR, ZNF148, B3GAT2, PRUNE2, PTPN12, C2CD5, EPRS1, TAF15, CDC27, RASL11A, MFSD2B, WNT2B, GNG3, LETM2, FBXO48, EFCAB3, AKAP9, PTGER4, TLR3, ULK3, MAP9, MND1, PPIG, AP1S2, USP1, CFAP97, UGGT2, LRRC27, ZKSCAN2, CARNMT1, PDE3B, PAK3, RAD54B, LRRC39, MYLK, GPC3, ACRBP, USP32, ZBTB1, PTPN4, DDX5, FHL1, JAG1, NSRP1, RALA, AP5M1, LENG8, FNIP1, PLK2, BRCC3, VTA1, NCK1, CYB5R1, FBXW10, CENPK, KIF14, GK, SC5D, CCNT2, CHEK1, DPM1, IFT81, ULBP1, BACH2, SHROOM3, PAN3, ZCCHC10, KIF15, ANXA3, CLSPN, CFAP100, NAT2, PALB2, CSPG5, PPIL4, RNASEL, MACF1, FANCB, TXLNG, ARL4D, TRIM2, ZC3H6, TCAF1, MEGF6, PHKB, PRXL2C, SMC3, ACKR5, CASK, TUG1, CCDC34, GNG2, MIA2, ST3GAL6, TIPARP, MALT1, NBEA, BMP2K, RASSF2, SP3, AGTPBP1, RASA2, CEP350, STC1, PALLD, NOX4, BTG3, MSANTD1, POGLUT3, P2RX3, ETFRF1, PIK3C2A, PARP2, CLCN3, SP100, ESR2, HIPK4, SELENOW, PDLIM5, ADGRL2, KIF2A, UPK3B, TRIP4, PDS5A, NOTCH3, FAM169A, CSNK1G3, GLIS2, FPGT, SENP6, HACD4, ODF2L, PERM1, SOCS2, SPON2, PBRM1, UFL1, NPTN, PNLDC1, JARID2, VEZT, SMARCA1, CLK4, CSPP1, S100PBP, RAB36, CCAR1, NMI, UBA5, FGFR3, ABCA9, USP9X, IK, FXR1, ZBTB18, ACTG2, CTSO, CALD1, MPHOSPH10, GLCE, NCAPG2, NPM2, CHAC1, SEPTIN2, ATG16L2, SORCS1, SMARCAD1, RBP2, PRRC2C, RC3H2, CRIP1, KIN, NCALD, SRFBP1, PCYT1B, WDR44, HYCC2, MAPT, NPM1, INO80D, ACBD5, DDR2, MT-ND2, CCDC39, ARHGAP20, SPATA9, ANKRD37, RASGRP3, INTS6L, NDRG1, GARIN1A, OSBPL9, ZC3H15, RB1CC1, FOS, FMN1, EFR3A, PGAP1, NAMPT, LEKR1, DDX50, OSBPL8, CCNH, PTPN2, FGFR1OP2, CELF5, POLQ, MBD4, LRRC71, KBTBD3, GPER1, OAS2, DAAM1, BTAF1, EDRF1, HERC4, ARHGAP29, MEF2A, NAP1L1, TTBK2, XRN1, ZKSCAN3, TAF7, TERF1, FZD4, TPX2, H2BC9, SWT1, HEPHL1, SPAG9, TNNI3, NAA15, UPF3B, SMC6, MCM8, ADAM22, HEMK2, LRRC4C, GLDC, RFX3, IL1RN, BPTF, KMT5C, ZEB1, ZKSCAN8, TUT7, PROB1, DBF4, SEPSECS, NKTR, GGT6, KIF5C, ERGIC2, CAPNS2, IQANK1, PHF19, PPP3CA, HERC3, PLXNA4, SH2D5, IMPACT, ACTA2, PNMA1, CEP128, CDKL2, FERMT3, IQCB1, DYNC1I2, USP53, PLEK, MYSM1, STAT1, ACOT11, RDX, TJP1, CAMSAP2, MYO5A, LIME1, CITED2, BLZF1, KCNAB1, SLF2, PJA2, PLXNA3, PIGA, LCTL, HMGB2, MFAP5, DNAL1, CCDC74A, GATA3, TUBB3, TRAPPC8, KATNBL1, THOC2, ZGRF1, KIF23, ZC3H13, PPP4R3B, NCAM1, SRPK2, CCDC90B, TMEM161B, CCDC14, NPY1R, ERO1A, INHBA, CAMK1D, ETNK1, PLEKHN1, NDUFAF4, MYCBP, SCG5, AMER1, MPP2, KMT2C, PAIP2, TIA1, ITSN2, ARHGAP33, CLEC2D, SLIT2, FEM1C, SUSD1, TCEAL1, FKBP3, TTC14, MYOM1, SAMTOR, GHR, RALGAPA1, KIZ, DDX60, SMAP1, LRRFIP1, CDH2, PARPBP, ELMO3, RANBP2, RAPGEF6, AMMECR1, INO80, SLC35G2, KANSL1L, MAGI3, PSME4, TLE4, GPR173, EVI5, EFNA2, SPIB, TMCC3, PIKFYVE, AEBP2, ATG10, FCHO2, BMI1, EMX2, METTL4, RGS5, TMEM184A, PNPT1, TMEM191C, COL6A5, CLIP1, NPHP3, TTC3, PHF3, GEN1, EBF1, FYTTD1, BBOF1, CYRIB, NEXN, CERT1, TAF13, UBE2V2, FBXL22, EYA1, CCDC169, CDK11B, ERCC5, REL, SLC7A3, STK38, EPC2, ATXN3, GIN1, TMEM87B, CREM, GKAP1, MEIS1, UBXN2A, LRRC17, CAPRIN2, ZFC3H1, PCNP, PKP2, LNPEP, GAN, MTSS1, ZFP37, CARNS1, PI4K2B, YES1, PPOX, WNT10B, GPR75, RBM4B, COL3A1, PPL, RELL1, NPPB, FAM13C, SH3TC2, CDC73, GNL2, BCLAF1, PPP1R12A, ANXA1, ODR4, TRPV2, ZFP69, BRIX1, FAM111A, RPGR, RPL4, GSTT1, HOXD3, ANKRD23, FMR1, DNAI4, TGFBR3L, PTPRF, DNASE1L2, RAB8B, DDAH1, WASHC4, CREBRF, DENND10, RGS2, COPS2, DIAPH3, UBA3, OTX1, VDR, KIDINS220, MAML2, SHANK1, BBS7, CISH, LCA5L, COMP, NKIRAS1, DMXL2, ZNF445, TRMT11, IL20RB, LIFR, RAB30, MECOM, RPF1, GSAP, FOSB, TNMD, RIF1, KIF4A, NBEAL1, MAGT1, TCEA1, IDI1, GPC4, PTBP2, KDM4C, CLMN, VPS54, P4HA1, PRR14L, KIF3A, GOLGA1, LIN54, SLC25A27, PRRX1, WAC, ARHGAP18, TBX6, ADCY1, ORC4, PDK1, KMT5B, EEIG2, BRWD3, USP16, FBXW7, ABCA1, SHPRH, RGS16, TRO, CTDSPL2, PKNOX2, TDRKH, MTRES1, SPACA6, TMED5, ID2, SLC7A5, EDN1, ITGB3BP, CLASRP, TUBGCP5, N4BP2L1, CCDC18, FAM193B, KRCC1, FLT3LG, MAP2K6, DDX46, RBM25, GNAQ, ONECUT2, CCDC77, CFAP36, CD2AP, GOLGA4, TPM4, DDX10, TDRD3, TMSB4X, SRSF10, ANKRD26, SETD5, WFDC12, BTBD3, LMBRD2, RAC3, KDM5A, HNRNPH1, GCC2, GPR85, LYSMD3, RBM26, SGCD, CELF2, HCN3, PRKAB2, TET2, SPDL1, RBMS3, LNX1, NR1I3, PLPPR3, RMDN2, ZFR, ZFP90, DQX1, GAB3, BRCA2, CDC42BPA, EIF3A, CEBPG, CAV1, SAP25, CCDC25, LEO1, PPWD1, KIRREL3, FES, DIAPH2, SPOCK2, POLK, PTN, DOP1A, UTP11, HNRNPA3, ANKRD12, SEPTIN7, PDE8B, TBC1D23, WRN, DDO, MOB1B, KANTR, WDR72, CKAP2L, TRIM69, ZBTB6, GABBR1, ZEB2, SRSF1, QKI, CCP110, HDAC2, ARHGEF9, CEP83, COL20A1, HPX, WDR43, RHBDL1, RNF111, MASTL, DNAJC13, SLC17A9, HOMER1, IGSF6, PKP1, CELF3, MTM1, GADD45B, BIRC6, CHKA, PPFIBP2, KCTD9, DCN, NSA2, SIKE1, CACYBP, SGTB, ARID3B, NHS, IRGM, BBS4, CCPG1, MED13L, LPL, RFX7, PRKG2, ENOX1, EFNB2, SMIM15, NOG, CENPE, CPEB4, NHSL1, CCDC191, IFIT3, ARID4A, CDADC1, ABCE1, SPATA6, TRAF3IP3, OXR1, RSBN1, NEMF, CUL4B, GBP2, PDCD4, FANCM, NR2F6, GRIA1, LARP4B, ARHGAP4, CENPQ, GPR137C, MIOS, PRND, MYEF2, RSRC2, ZAN, CRBN, DENND4A, CCDC116, ATXN2, SLC15A2, AKAP11, SYAP1, CREB1, ID3, HOXA2, BCAP29, ANKRD17, CBX3, RHOBTB3, CSGALNACT1, CUL1, PPP1R3C, SMAD9, SAMD9L, SANBR, SNAPC1, FSTL1, THSD1, WBP4, FHL2, FNDC3A, CARF, GTF2A1, LIMS2, CLK2, COL8A1, GGNBP2, CRNKL1, SLC25A32, FKTN, ARFGEF1, NUDT12, TRIM71, ZUP1, CAMK2D, MPDZ, CUL3, USP34, TTK, FXYD3, CEP55, KPNA3, KRT7, GPC6, KRAS, PRR22, SYCE2, ANGPT4, COXFA4L2, PLA2G4B, FRK, N4BP1, PURG, NOL8, LMO7, HMGB1, CCNA2, MSL2, NEK1, LARP4, RUFY3, MAPK12, CLN3, RABGAP1L, ZBTB10, CIBAR1, PLEKHH2, DGKI, SLC4A7, SEMA3C, PLP1, HOXA6, APOD, CDKAL1, MED13, EMC2, CBLN3, PAPOLA, RFC1, FAM133B, LRRC14B, ZC3H11A, CHD9, RMI1, UTP14C, TEX30, MINDY2, CUL2, CMC4, TRNT1, COX6A2, F5, MEIS2, ERCC6, PRRG1, LYRM7, CCN2, CREBZF, PURB, COL5A2, PHTF2, ATP1B2, PLAC8, ALDH6A1, SLC39A13, PDIK1L, GK5, NRBP2, PSMC6, CDHR1, TYW5, CAVIN2, PROKR1, C1GALT1, PLXNB3, FBLN5, USP25, CNTRL, PHYHD1, NUCB2, ELL2, PRDM9, PAXBP1, CEP112, TPPP3, SGCE, CEP95, PPM1E, ABCB7, LRRIQ3, GLS, ANKRD1, MTERF3, SLK, FAR1, TMTC3, SERPINB8, ZMYM2, TGS1, SNX10, DZIP3, TNC, VIM, HSF2, XIAP, LSMEM2, DUSP8, TOPORS, STXBP4, KAT2B, SLC30A9, TRIM23, CDC14A, AMT, ARHGAP21, DDHD1, ZMYM4, DCLK1, DHX36, MATR3, GBGT1, LYAR, TOM1L1, PPM1K, NLRP2, GABRE, DMTF1, STARD4, PHF10, SLF1, ABI3BP, UBE2C, MTREX, EBF3, KLF7, MBLAC2, PGGT1B, STRBP, MBD2, XPA, GNPDA2, PLCXD2, NECTIN3, IWS1, BORA, DHRS9, IZUMO4, SNRNP48, RSRC1, SH2D3C, PABIR2, MTF2, EGF, H2BC4, BRD8, DOCK7, HOOK3, DIPK2A, ICE2, TLCD3B, ZFP57, TTN, FSBP, IL6, ASH1L, AKNAD1, CASP4, USP2, ZFYVE16, SH3KBP1, MYO19, KIF21B, TAF1A, GIPC3, CDH11, BSCL2, CCN3, EIF2AK2, RRBP1, RNF32, TRPV1, CAAP1, MBNL2, FER, UCHL5, ATF3, TET1, RNASE10, RGS11, TEAD1, ECT2, SNED1, RBM39, SSB, GRB14, RNF213, CEBPZ, HPF1, F2R, EML5, RCCD1, UBXN2B, ELMOD2, ARID4B, ZSCAN30, XAF1, MDM4, MIER3, RASGRF2, NSUN6, RAD18, RP2, LPP, MTIF2, TNFRSF25, GJA1, VPS13A, MARCKS, H3C6, EOGT, PMS1, REP15, PCDH18, HPS3, CWF19L2, SKIC3, ZBP1, CYP2S1, STXBP5, HCCS, DNHD1, TRMT10C, ARHGAP31, MSI1, UPRT, NIN, ADAM9, SMG1, KDM3A, RTF1, MAP4K3, GULP1, DTNA, KIF21A, NCOA7, GTF3C3, PYROXD1, TSGA10, SHOC2, OCRL, SOS2, CHD6, NHSL2, ARL13B, PDE4B, SEC24A, TMOD3, RAB11FIP2, TRIM8, MTMR7, PI15, CLOCK, SPAG1, PURA, BCLAF3, CHAC2, PTAR1, FGF7, DNAJC1, LOX, CNGA2, ZFHX4, CDC14B, LRCH2, DDIT3, INPP4A, OGFRL1, CCL25, ALDOC, GDPD3, UBE2Q2, POSTN, LGALSL, HECTD1, SLC25A36, DDX52, BASP1, RAD17, CALHM5, F8, NR6A1, TOP2B, CACNA2D1, CLCN1, TAF9, FAM228B, MTDH, GORAB, COMMD8, DACH2, ATXN7, COX20, CFAP69, BFAR, TOGARAM1, MFAP4, NMD3, TG, MTUS1, CDK8, B2M, ELOVL6, SRSF11, PCGF5, INTS12, EIF5, GBP7, VGLL3, PLS3, SKA1, BAZ2B, NKAPD1, USF3, CDO1, PHEX, CDKL5, ADH1A, ALKBH8, SARNP, CHD1, ZFP14, STK39, TMX3, STXBP3, CKAP2, MBTPS2, NXT2, COL28A1, TM6SF1, HAUS1, MANEA, IGF1, TMEM184C, QSER1, KIF18A, NPR3, PBX1, LDB3, CDSN, EPM2A, OVGP1, PWWP2A, TASOR2, CEP170, ANKRD16, HMGCS1, SLX4IP, RRM2B, SREK1IP1, DEK, GLT8D1, PDZK1IP1, PLAU, BRAF, TRIM43B, GPR17, RNF207, CDC7, TATDN1, KRT15, FAM76B, RSL1D1, TRMT13, PRIM1, ALCAM, SNAPC3, RNF146, SORBS2, KDM7A, COL11A1, PYGM, SLFN5, ATRX, KTN1, HACD2, ARHGAP11A, NDRG4, NFAT5, COL2A1, CCDC89, CHST3, MT-ND1, CAV2, PRPF40A, NAPEPLD, PPP1R3B, THPO, RBM34, NAA50, CLCN6, ZBTB41, MGP, ADAMTS9, EEA1, PUS3, FBXO11, PDE1A, NASP, HSPA2, APPL1, APOL6, CAGE1, KATNAL2, CCDC66, CLVS1, PPEF1, SCN2A, TDP2, REV3L, MPHOSPH8, MNS1, MT-ATP6, H1-4, CAPN6, TAF9B, NCOA6, TNFAIP8, GBP6, WASL, DNAJC2, SKIDA1, ZRSR2, NOP14, RNF125, OGT, CNOT2, ABCG4, RNF138, DENND2D, ARL1, RANBP6, ASPN, WARS2, SP4, MARCHF7, OTUD4, PRR11, CCNC, TCEAL8, ADRA1D, MUC1, CCDC50, GBP4, SAMD4A, CEP85L, BAZ1A, TRIM68, ATG3, PNN, KRR1, RNF141, C4B, LRGUK, SOCS4, RAPH1, STX1B, SLAMF9, ZNG1A, FOXP1, SCAF11, ANKLE1, ABHD17B, TMF1, TPMT, CEP72, FRA10AC1, KDM6A, ITGBL1, EPB41L2, MGAM, YTHDC1, LRP6, RINL, ALG6, PTBP3, POLA1, SECISBP2L, TCF12, USP33, USP18, PDS5B, NR2F2, GP5, AKAP8, ZNRF3, PSD4, FXYD1, SDC2, PEG3, CCDC122, CACNA1A, GATC, CGN, SPON1, XK, CCDC80, ASCC3, FNBP1L, MTRF1L, SFMBT2, CXCL12, NPAS4, HMMR, PICALM, DZANK1, MSS51, CCDC186, GPR176, HELLS, MT-ND4, RAD51AP1, CDKN1B, ZDHHC20, ITGA1, NECAB3, BRCA1, DLC1, ATP13A3, LXN, KIF20B, NSD1, CTBS, CAPN7, THAP2, TPR, SMIM10L1, ETAA1, VEPH1, FAM161A, KRT83, CYB561, XRCC4, ITIH4, IFT74, CLU, ARHGAP27, HSP90B1, PPID, ATXN7L1, RCOR1, DENND11, FAR2, STAG1, TSHZ3, LRP2BP, AK5, TFG, TEKT2, EFCAB7, CYP11B1, WWP1, IKZF2, SAMD5, PARP14, RNF6, SCAI, PUS10, CKAP5, SBNO1, VCPIP1, CXCL17, RPGRIP1, CDC37L1, KMT5A, PVRIG, UNC13C, ATAD2, RLIM, IFT88, CNOT7, AHR, ZBTB26, ADAMTS12, CCN1, PAPPA2, SNX13, NAB1, POLR1F, FCHSD2, H2AC6, SNAPC5, LTV1, SNX2, PPIP5K2, INTS8, LIN28B, YTHDF3, CERCAM, NR1D1, POLR3G, ERRFI1, ADAM12, TAB2, DNTTIP2, DCUN1D1, ATP2B1, S1PR1, NEB, FILIP1L, NOP58, ZDHHC17, GREM2, WDR38, RSRP1, OFD1, AIG1, CCDC59, DDX55, CEP57L1, EIF4E3, CNOT4, GOLIM4, KLF6, CD109, JMJD1C, ZMYM6, ESF1, OLA1, CYP39A1, CENPF, SEC63, STX3, KCNK3, TFAP2A, STK3, ATP11C, VCL, IFITM5, UPF2, ANKRD11, SCYL2, RHOF, IGF2, SOS1, SYTL2, CMPK2, RBBP8, LLPH, MYH10, NCOA1, WSB1, RIPPLY1, LRR1, YAE1, OXCT1, RPS6KB1, PRR18, GXYLT1, PKD2, ID4, CCND2, STX17, SNX24, MPP7, MAP3K1, PARG, SYDE2, AOC3, HTATSF1, CBX1, PHLDB2, SPOPL, PNPLA8, FZD5, ARSK, FAM227A, ASAH2, TROAP, TUBB2B, NXF3, KANSL1, SRSF5, PAPOLB, PRIMPOL, TSC22D3, EIF4A2, DMAC2L, SCAPER, EZH2, UBXN4, CEP70, GTF2H2, HNRNPDL, EIF5A2, PIPOX, HNRNPH3, HOXA3, CLK1, XPO1, PCDHGC5, SENP8, RPP38, NIPBL, SF3B1, RMND5A, MSH3, GLMN, CHORDC1, TUT4, LRRCC1, HSP90AA1, GOLGB1, OSGEPL1, PRPF38B, PCMTD1, TMEM72, SEC62, RBIS, G2E3, GRPR, IL18BP, PKIA, DNAAF3, TAOK1, MCAM, TNPO3, ARGLU1, TSC22D2, FAM135B, TBC1D12, RAB5A, SUSD2, SMARCA5, KMT2E, CNTD1, P4HA3, PUM2, LCA5, DPYSL3, SH3GLB1, LPAR6, ZBTB20, COLEC12, PPP2R3A, DSTN, MLLT3, SFRP2, IRF7, CRAMP1, KIF5A, CHML, HVCN1, LIN7C, PLOD2, SH3RF3, AKAP12, ZFPM2, RB1, PREX2, METTL25B, LARP7, MYNN, TMT1B, NOL4L, GAS2, MRAS, CWC22, GPATCH11, TEX9, DNAJB4, SGO1, ZDHHC21, DST, MICU3, MED14, MAMDC4, ATP7B, PDGFB, NAALADL1, AVIL, MTERF2, USO1, TSPYL2, DEPDC1, CPED1, THSD7A, CDC25C, TXNDC17, TNFAIP6, NOL7, NXF1, DOCK11, AGO3, SLMAP, NUDT4, SSBP1, SYNCRIP, ZNF292, ADAM33, SELENOT, H2BC6, SCN7A, CCNL1, UBA6, TMEM263, PIBF1, GTF2E2, CEP152, CNGB1, SHOX2, TENT2, EXOSC9, MIB1, LCAT, ATP10A, CP, SMAD7, CXCL10, RIOK1, ZZZ3, SPATA20, PRKD3, RO60, TIGD2, HGF, TXNDC2, DCAF17, SYCP1, TRPM7, ARMCX5, ZBTB33, GCFC2, TLE2, USP8, TCF7L2, STAG2, RALBP1, TRPM3, VEGFD, PPFIBP1, LFNG, CDKN3, LZTFL1, CARMIL1, CATSPER2, SLC66A3, HOXA5, FABP5, RBM5, LRRK2, LAMB2, ATXN1, CPT1B, DENR, CNEP1R1, NAALAD2, STX11, CHIC1, NR4A1, CCDC62, C4A, PTEN, KCNIP3, TASOR, CHD2, STAM, MAP2, DDX3X, TBC1D8B, UIMC1, COL12A1, SON, TRIM59, CEP162, OSTN, TRIM33, ECHDC1, SDCCAG8, SLC25A37, MT-ND6, KLHL15, HYLS1, SMCO3, STEEP1, CCDC148, CDK12, JRKL, NUCLEOLIN, DYNC2I1, ZMYND11, ITGA11, TRIM39, ATF2, SOX9, RNPC3, NTRK3, SAA2, LCP1, CENPH, TAF1D, CWC27, GDPD2, RECK, CASP1, ECSCR, CREB5, PRKAG3, ITGB1, SYT12, ANP32A, ADAMTS6, U2SURP, TARS3, CC2D2A, RAD50, CFP, NUSAP1, SEMA6A, DGKH, DSEL, MYO1A, RBM27, NEMP2, RTP4, CAST, SS18, EIF2A, TFPI, TMEM132B, RGS20, SPTBN1, SULT6B1, PDP1, RSBN1L, PRSS23, TIMM21, TNRC6A, DNM3, PPARGC1A, ROCK2, ASPM, TPP2, JAK3, STAT2, YTHDC2, DNM1L, HDGFL3, ECM2, IGFBP7, CCDC82, CALCRL, FAT4, ZBTB11, PON2, KRIT1, BUB1, DFFB, ANKRD49, MASP2, LIG4, TOP2A, ZNF318, MEGF9, GBP3, STK38L, GUF1, PDCD10, TBK1, RWDD3, SETD2, MX2, TRMT5, NRP1, ARNT2, SACS, MOSMO, VEGFC, SEMA4G, CLASP2, SELENOP, ZNHIT6, MIA3, CCDC88A, CDON, TRIQK, GPBP1, WAPL, PPP4R2, RNF13, CHMP4C, NPAS3, PHIP, EIF2S2, ZBTB4, GADD45G, DLGAP5, SORBS1, THOC7, CCDC141, CCDC138, KLF8, SCFD1, UBN2, RABGGTB, ACBD3, MTCP1, MAP1B, LAMB3, SIRT1, TLR6, TBC1D32, MT-ATP8, LMLN, PELI1, TOMT, TOP1, RAB1A, MLLT10, APOBEC1, SERPINC1, SYNJ2BP, DLX1, LGALS4, SMARCA2, KLF12, ACOT2, CFAP210, APOOL, IRAG1, CHM, TPK1, LAT2, MZT1, IPO7, DPH5, ENO2, MYL9, MGA, NUF2, LIMS1, PINX1, PCF11, SENP7, REXO2, SRRM2, DBT, ANG, RASSF4, CETN3, ATR, CHRD, GTF2H1, HAS2, DUSP5, SYN3, CLCF1, USP15, CDC50A, FAM107B, PNRC2, SERPING1, RASAL2, PAPOLG, EFCAB8, ATP2A3, OPN1SW, SEMA6D, TCEA3, MKLN1, METTL14, BOD1L1, LNPK, SV2A, SFR1, SETX, ANKRD44, CUL9, LUC7L2, VAMP1, RFESD, NAA16, EML4, SULT1A1, PTX3, HAUS6, SLC18A2, STIL, MIS18BP1, JAK2, GPR88, INTS6, RBMS1, GDAP1L1, PCM1, DCHS2, RPF2, ZFP2, CAPZA2, NFIB, SEC31B, PIK3CA, MUC2, ZCCHC18, ERBIN, SIMC1
